Paper: PMC13609782
Source: Rummagene, which extracts columns of genes from supplementary tables. Genes are given as human symbols even where the study used another organism, and not in the table's order.

Column: v1.xml-Table_3-Protein; v1.xml-Table_6-Protein
Genes (5): AKT1 SRC STAT3 BCL2 TNF

Column: v1.xml-Table_5-Protein
Genes (10): MTOR CASP3 CCND1 AKT1 SRC ESR1 BCL2 TNF STAT3 EGFR
